Paper: PMC11527533
Gene lists read by software from the paper's tables and supplementary files (Rummagene). Names were converted to human gene symbols, whatever the organism studied; row order is not kept.

Column: 4541071.f1.xlsx-Hoja1-Symbol
Genes (2197): AAK1, ABAT, ABCA3, ABCA8, ABCB11, ABCB4, ABCC11, ABCC9, ABCD3, ABCG5, ABHD6, ABI3, ACAD11, ACAT1, ACBD7, ACD, ACE2, ACHE, ACOT11, ACOX3, ACOXL, ACP1, ACP2, ACSBG1, ACTL10, ACYP2, ADAM15, ADAM20, ADAM33, ADAMTS12, ADAMTS7, ADAMTS9, ADAMTSL1, ADAP2, ADAT1, ADCY5, ADCY6, ADD2, ADD3, ADGB, ADGRE3, ADGRF5, ADGRG1, ADGRG3, ADGRL4, ADH4, ADRA1A, ADSS1, AFG2B, AFTPH, AGGF1, AGPAT4, AGRN, AHI1, AIDA, AIP, AK4, AK7, AKAP11, AKAP14, AKAP7, AKNAD1, AKR1C4, AKT3, ALCAM, ALDH3A2, ALDH3B1, ALDOC, ALG10, ALG13, ALOX15, ALS2, ALX4, ALYREF, AMBP, AMELY, AMER1, AMER2, AMMECR1, AMPD1, AMPH, ANAPC10, ANG, ANGEL2, ANGPTL7, ANKAR, ANKFY1, ANKMY2, ANKRD12, ANKRD18A, ANKRD30A, ANKRD37, ANKRD46, ANKRD62, ANKS3, ANO5, ANTXR2, ANTXRL, ANXA2, ANXA5, AOPEP, AP1AR, AP1B1, AP1S1, AP2S1, AP3S1, AP4E1, APC, APEH, APLN, APLP2, APOC1, APPBP2, APTX, AQP1, AQP7, AQP8, ARB2A, ARG2, ARHGAP24, ARHGAP5, ARHGEF2, ARHGEF39, ARID1B, ARIH1, ARK2N, ARL5B, ARMC9, ARMH3, ARSK, ART4, ARX, ASAH2, ASAP1, ASB1, ASB7, ASB8, ASCC1, ASCC3, ASF1A, ASNSD1, ASPA, ASTE1, ASTN2, ATF2, ATF3, ATF6, ATF7IP2, ATG3, ATG4B, ATG9A, ATOSA, ATOSB, ATP11A, ATP13A1, ATP13A4, ATP23, ATP2B4, ATP5F1A, ATP5F1C, ATP5F1D, ATP5PF, ATP6V0D2, ATP6V0E1, ATP6V0E2, ATP7B, ATP8A1, ATP8B1, ATRAID, AVPR1B, AXDND1, AXL, AZI2, B3GALT6, B4GALT1, BAALC, BABAM2, BACH1, BAIAP2L2, BANP, BAZ2B, BBS1, BCAM, BCAN, BCAP29, BCAS2, BCKDHB, BCKDK, BCL2A1, BCL2L13, BCL2L14, BCL6, BCL7A, BCR, BCS1L, BECN1, BEND7, BET1L, BHMT, BLM, BLTP3A, BLVRA, BLZF1, BMERB1, BMP10, BMP5, BMPR1A, BMPR1B, BMS1, BOD1L1, BOLL, BPI, BPTF, BRAF, BRD3, BRF1, BRI3BP, BRIP1, BRS3, BST1, BTBD10, BTF3, BTK, BUB1B, BUD13, BUD31, BZW2, C10orf95, C11orf42, C11orf65, C14orf39, C18orf54, C19orf18, C1GALT1C1, C1QBP, C1S, C1orf105, C1orf146, C1orf54, C1orf56, C20orf141, C20orf204, C2CD5, C4BPA, C4orf36, C5, C6orf141, C7orf25, C8orf33, C9orf78, CA4, CA5A, CAB39, CABLES2, CABP4, CACFD1, CACNA1C, CACNA1H, CACNG7, CADM3, CADPS, CALHM1, CALHM2, CALN1, CAP2, CAPS, CAPZA2, CARHSP1, CARMIL1, CASP1, CASR, CBL, CBLN1, CBLN4, CBX1, CBX8, CCDC171, CCDC25, CCDC28B, CCDC33, CCDC39, CCDC62, CCDC66, CCDC68, CCDC69, CCDC7, CCDC71, CCDC82, CCIN, CCL3L3, CCN4, CCND1, CCNK, CCNL2, CCNP, CCNT2, CCPG1, CCR1, CCR3, CCR5, CCRL2, CCSER2, CCT4, CD180, CD1A, CD200R1, CD209, CD226, CD28, CD300E, CD300LF, CD300LG, CD40LG, CD59, CD5L, CD86, CD8B, CD9, CD99, CD99L2, CDC14A, CDC14C, CDC25C, CDC26, CDC45, CDC7, CDCA2, CDCA4, CDCA7, CDCA7L, CDH9, CDK16, CDK19, CDK3, CDK5R1, CDNF, CDT1, CDYL2, CEACAM8, CEBPG, CECR2, CELF2, CENPA, CENPH, CENPI, CEP120, CEP170B, CEP63, CEP76, CEP97, CERCAM, CFAP251, CFAP263, CFAP298, CFAP43, CFHR4, CFL2, CHAF1A, CHAT, CHFR, CHIC2, CHL1, CHMP4A, CHMP4C, CHRD, CHRNA3, CHST1, CIAO3, CIROZ, CITED1, CKAP2L, CKMT2, CLBA1, CLCN7, CLCNKB, CLDN1, CLDN10, CLDN17, CLDN22, CLEC14A, CLEC1B, CLEC2D, CLIC4, CLIC5, CLPTM1, CLPX, CLRN3, CLTA, CLXN, CLYBL, CMTM1, CNBD1, CNFN, CNNM4, CNPY3, CNTNAP2, CNTNAP3, COA8, COG6, COL15A1, COL23A1, COL3A1, COLEC12, COMMD9, COPZ1, CORO6, COTL1, COX19, COX6B2, COX7B2, CPA3, CPE, CPM, CPNE5, CPSF6, CPXM2, CPZ, CRABP1, CRB1, CRELD1, CREM, CRHR1, CRIPTO3, CRNKL1, CRTAC1, CRTC3, CRYAB, CRYGS, CRYZ, CSE1L, CSF2, CSF2RA, CSHL1, CSMD1, CSTB, CT55, CTBP2, CTC1, CTNS, CTRB1, CTSC, CTSH, CTSZ, CTTN, CUBN, CUL2, CUL3, CXCL12, CXCL16, CXCR2, CYB5B, CYB5R1, CYP11B1, CYP17A1, CYP1A1, CYP2B6, CYP3A5, CYP4B1, CYP7B1, DAW1, DBT, DCAF11, DCAF13, DCAF4, DCAF5, DCAF6, DCLRE1C, DCN, DCSTAMP, DCT, DCTN3, DDA1, DDHD2, DDIT3, DDOST, DDR2, DDX11, DDX31, DDX41, DDX43, DDX52, DDX55, DEFA1, DEFB114, DEGS1, DEGS2, DENND1A, DFFB, DGKD, DGKG, DGKH, DGKI, DHRS3, DHRS9, DHRSX, DHX38, DIAPH1, DIP2A, DISP1, DLAT, DLEC1, DLG1, DLG4, DLL3, DLX5, DMAC2L, DNAAF19, DNAAF2, DNAAF6, DNAH14, DNAH2, DNAJA1, DNAJA4, DNAJB1, DNAJB5, DNAJB7, DNAJB9, DNAJC16, DNHD1, DNM1L, DNMT1, DNPH1, DOCK1, DOCK10, DOCK11, DOCK2, DOCK7, DOHH, DPF3, DPH6, DPH7, DPP6, DPY19L1, DPY19L4, DR1, DRAXIN, DRD3, DRG1, DSC2, DSCAM, DTD2, DTWD1, DUSP19, DUSP4, DVL1, DVL3, DYDC2, DYNLL1, DYNLT1, E2F3, EBNA1BP2, ECE2, ECEL1, ECSIT, EDNRB, EEF1D, EFCAB3, EFHB, EFNA3, EFS, EFTUD2, EGFR, EGLN3, EHF, EIF2AK4, EIF2B3, EIF2S3, EIF3E, EIF4B, EIF4E3, EIF4EBP2, EIF4H, EIF5A, ELAC2, ELAPOR2, ELAVL4, ELF3, ELF4, ELK4, ELL2, ELMO1, ELOVL1, ELOVL5, ELP3, EMC3, ENG, ENO1, ENO2, ENPEP, ENPP1, ENPP2, ENPP4, EP400, EPB41L3, EPB41L4A, EPC1, EPHA3, EPHB3, EPHB6, EPHX2, EPN3, EPRS1, EPS15L1, EPSTI1, ERCC3, ERCC6L2, ERMP1, ERN2, ERV3-1, ERVW-1, ESRP1, ESRRA, ESRRG, ESYT1, EVI2A, EXD1, EXD2, EXO5, EXOC3L2, EXOC6B, EXOC8, EXOSC5, EXOSC7, EXPH5, EYA2, F2R, FAF1, FAIM2, FAM111B, FAM114A1, FAM117A, FAM117B, FAM120A, FAM124B, FAM135A, FAM149B1, FAM162A, FAM170B, FAM171A1, FAM171B, FAM20A, FAM241B, FAM3A, FAM3D, FAM53B, FAM76B, FAM78A, FANCI, FARSB, FASLG, FAT3, FAU, FAXC, FBLIM1, FBXL2, FBXO2, FBXO27, FBXO33, FBXW10B, FCHO2, FCRL2, FCRL3, FCRLA, FDXR, FEM1A, FERMT1, FGB, FGD1, FGF1, FGF13, FGF19, FGF6, FGF9, FGG, FGL1, FIBCD1, FIGLA, FILIP1, FILIP1L, FIP1L1, FITM2, FKBP14, FKBP3, FKBP5, FLT1, FLT4, FLYWCH1, FMNL3, FNBP1L, FNDC3B, FNDC5, FOLR2, FOXC1, FOXD3, FOXE3, FOXP2, FOXR1, FREM3, FRG1, FRYL, FRZB, FSHR, FUNDC2, FXYD2, FXYD4, FXYD7, FYCO1, G6PC1, GABARAPL2, GABRA1, GABRA6, GADD45G, GALNT11, GALNT3, GALNT6, GCKR, GDF10, GDPD2, GFOD1, GFRA4, GGA2, GGT6, GGT7, GHRL, GHSR, GIP, GIPC2, GIT1, GJB3, GK, GLDC, GLIPR1L2, GLOD4, GLRA2, GLT8D1, GLUD1, GM2A, GMCL2, GMDS, GMIP, GNAI2, GNAO1, GNAQ, GNAZ, GNB4, GNG13, GNMT, GOLM2, GP1BA, GPATCH2L, GPATCH8, GPD2, GPHA2, GPN1, GPR22, GPR37L1, GPR78, GPR82, GPR84, GPRASP3, GPS2, GPX5, GRB10, GRIA3, GRIK2, GRIN1, GRIN2D, GRM2, GRSF1, GSDMA, GSTM3, GTF2F1, GTF2F2, GTF3C2, GTF3C3, GTPBP10, GTSF1, GUCD1, GUCY1A1, GUCY1A2, GUCY2C, GYPE, GYS1, H1-4, H2AJ, H2AP, H2BW1, H4C3, H6PD, HACD1, HAND1, HAS3, HAUS1, HAUS4, HAUS5, HCAR1, HCAR3, HCCS, HDDC3, HDGFL1, HDHD5, HEATR3, HECTD3, HEMK2, HERPUD1, HEY2, HFE, HGD, HGSNAT, HIF3A, HIPK1, HIPK2, HJV, HLA-DQB2, HMG20B, HMGB3, HMGN4, HMGN5, HMMR, HNRNPA1, HNRNPA2B1, HNRNPCL1, HNRNPUL2, HOXA2, HOXA3, HOXA7, HOXB2, HOXB5, HOXC12, HP, HPN, HPS3, HR, HRAS, HSCB, HSD11B1L, HSD17B13, HSPA12B, HSPA4, HSPB6, HTN3, HTR2A, HTR3D, HTR4, HUWE1, HYCC1, IBSP, ICAM5, ID1, IDH2, IDH3A, IDUA, IER5, IFI27, IFNA16, IFNL3, IFT20, IFT22, IFT27, IFT46, IGF2BP1, IGF2BP2, IGFBP5, IGFBP7, IGFL2, IHO1, IKBKB, IKZF1, IKZF2, IKZF5, IL12A, IL12RB1, IL15RA, IL17RD, IL18RAP, IL22RA2, IL23R, IL33, IL33R, IL38, IL7R, ILRUN, IMPACT, ING2, ING4, ING5, INHA, INO80E, INPP5F, INSIG1, INSL5, INTS11, INTS6L, INTS7, INVS, IQCE, IQCF1, IQCH, IQSEC3, IRAK1, ISCU, ISG20L2, ITGA4, ITGA5, ITGA6, ITGAD, ITGAV, ITGB1BP1, ITGB6, ITIH1, ITIH5, ITPKA, IVL, IZUMO2, IZUMO4, JAG2, JAK1, JAKMIP3, JOSD1, KALRN, KARS1, KBTBD6, KCNA3, KCNA5, KCNAB1, KCNK10, KCNK3, KCNK4, KCNK7, KCNMA1, KCNMB3, KCNQ2, KCNQ4, KCTD2, KDM4B, KDM6B, KHDC1, KIAA0040, KIAA0319, KIF13A, KIF15, KIF16B, KIF19, KIF21A, KIF22, KIR2DL4, KISS1, KISS1R, KLC1, KLC3, KLF16, KLF3, KLF9, KLHDC1, KLHL11, KLHL18, KLHL21, KLHL28, KLHL30, KLHL32, KLHL4, KLHL42, KLK12, KLRC3, KLRC4, KLRD1, KMT5A, KNG1, KNTC1, KPNA6, KRT12, KRT16, KRT25, KRTAP23-1, KRTAP3-3, KRTAP4-1, KRTAP4-12, KRTAP8-1, KSR1, KSR2, KTN1, KY, L3MBTL2, L3MBTL4, LAGE3, LANCL3, LARS1, LAT2, LATS2, LCAT, LCE1A, LCE1C, LCE1F, LCE2B, LCE2C, LCE2D, LCN6, LCOR, LCP1, LDHD, LDLR, LDLRAP1, LDOC1, LEAP2, LENEP, LEPROT, LEPROTL1, LFNG, LGALS14, LGALS3, LGR5, LHX1, LIG1, LILRA1, LILRA2, LIMA1, LIN7C, LINS1, LIPE, LIPH, LIPJ, LMAN2L, LMOD2, LNX1, LOC102724197, LONRF1, LPCAT1, LPCAT4, LRFN1, LRIF1, LRP11, LRRC18, LRRC2, LRRC28, LRRC36, LRRC51, LRRC56, LRRC57, LRRC74A, LSS, LTAP1, LUC7L, LUZP4, LY6G6F, LY6H, MAB21L2, MACF1, MACIR, MAGEA6, MAGEE2, MAK, MAK16, MANEAL, MAP1A, MAP3K13, MAP3K19, MAP3K3, MAP6, MAP9, MAPK1, MAPK3, MAPK8IP2, MAPKAP1, MAPRE1, MARCHF8, MARCKSL1, MARCO, MARK4, MARVELD2, MARVELD3, MAT2B, MATN2, MATN4, MATR3, MBD5, MBNL2, MC1R, MCC, MCCC1, MCF2, MCL1, MCM7, MCOLN3, MCTP1, MCTP2, MDFIC, MDM4, MEAF6, MED12L, MED4, MEOX1, MESD, METRNL, METTL18, MFHAS1, MGAM, MGAT2, MGAT4B, MGST1, MIA, MICAL2, MID1, MINDY1, MIOX, MKLN1, MKNK2, MKRN1, MLC1, MLLT10, MLXIPL, MMP13, MMP16, MMP28, MOB3B, MORN2, MOXD1, MPG, MPHOSPH9, MPL, MPP7, MPZL1, MRFAP1L1, MRGPRX1, MRPL15, MRPL20, MRPL36, MRPL39, MRPL42, MRPL43, MRPL44, MRPL46, MRPL49, MRPS28, MRPS35, MRTFB, MS4A6E, MT-CO2, MT-ND3, MT1E, MTAP, MTARC1, MTCL1, MTFMT, MTFR1L, MTFR2, MTG1, MTHFD2L, MTHFS, MTMR7, MTMR9, MTPAP, MUC15, MUC6, MUL1, MVB12B, MX1, MXRA7, MYADM, MYEF2, MYH10, MYH6, MYL2, MYL3, MYO18B, MYOCD, MYOG, MYORG, MYT1, NAA40, NAAA, NAALADL1, NAMPT, NANOG, NANOGP8, NANS, NAPSA, NAV1, NBEA, NBPF3, NCALD, NCKAP5L, NCOA2, NCS1, NDC80, NDRG3, NDUFB5, NDUFS4, NEBL, NECTIN1, NEDD4L, NEDD9, NEFL, NEK11, NEK2, NEK7, NELFA, NEU2, NEXN, NF2, NFATC1, NFE2L3, NFS1, NGDN, NHP2, NIBAN3, NIP7, NIPA1, NIPAL2, NIPAL3, NKAIN4, NMD3, NMNAT1, NMNAT3, NNT, NOAZFP, NOB1, NOL8, NONO, NOP56, NOPCHAP1, NOTCH3, NOX3, NOXA1, NPB, NPHS2, NPM1, NPNT, NPR3, NQO2, NR1I2, NR2C1, NR4A1, NR5A2, NRF1, NRGN, NRXN2, NSD2, NSMCE4A, NSUN2, NSUN3, NSUN7, NT5C3B, NT5DC3, NTF3, NUBP1, NUDCD2, NUDT10, NUDT16L1, NUDT17, NUDT18, NUDT2, NUDT9, NUFIP1, NUP42, NUP54, NUP62, NUP62CL, NXF2, NXNL1, NXPH3, NXT2, OAS1, OAZ1, OAZ3, OBSCN, OCLN, ODAPH, ODF2L, OGFRL1, OGG1, OLFML2A, OLFML2B, OLIG1, OPN3, OPRM1, OR10A4, OR10G3, OR10H1, OR10H3, OR13C8, OR13F1, OR1J1, OR2AJ1, OR2C1, OR2H1, OR2J3, OR2L2, OR2L8, OR2T34, OR4B1, OR4D9, OR4N4, OR4S2, OR51A2, OR51E2, OR56B4, OR5A2, OR5M9, OR6C6, OR6C68, OR6C74, OR6C75, OR6T1, OR7E24, OR8B12, OR8G1, OR9A2, ORAI1, ORAI2, ORC5, ORMDL2, OSBP2, OSBPL5, OSBPL6, OSMR, OSTF1, OTOG, OTUB2, OTULINL, OVOL1, OXTR, P2RX6, P2RY12, P2RY6, P2RY8, PACRG, PACRGL, PACSIN2, PADI4, PALB2, PALM, PALMD, PARD3, PARD6B, PARP14, PARP8, PATE2, PATZ1, PAX4, PCBD2, PCBP3, PCDH19, PCDHB13, PCDHB8, PCDHGA12, PCDHGA2, PCID2, PCIF1, PCM1, PCMTD2, PCNP, PCP4L1, PCSK6, PDCD10, PDCD5, PDE10A, PDE11A, PDE3B, PDE4A, PDE4DIP, PDHX, PDPK1, PELI1, PES1, PEX13, PEX26, PEX6, PFDN4, PFKFB2, PFKP, PFN1, PFN4, PGAP3, PGAP6, PGC, PGF, PGLYRP4, PHACTR2, PHF14, PHF21A, PHF5A, PHLDB1, PI4K2B, PIAS2, PIAS4, PIGC, PIGU, PIK3AP1, PIK3C3, PIK3CA, PIK3R1, PIP5K1B, PIR, PITPNM1, PIWIL1, PJA2, PKHD1, PKIG, PKM, PKNOX1, PLA1A, PLA2G3, PLA2G4C, PLA2G5, PLA2G6, PLB1, PLCB1, PLCB2, PLCH1, PLCZ1, PLD5, PLEKHH3, PLEKHM2, PLP2, PLPBP, PLXNB2, PLXNC1, PMAIP1, PMF1, PMFBP1, PMVK, PNMA2, PNPLA1, PNPLA2, PNPLA4, POC1B, PODXL2, POGLUT1, POGLUT2, POGLUT3, POLB, POLD1, POLE4, POLR2D, POLR3G, POMC, POMGNT1, POP5, POP7, POPDC2, POR, POU3F1, POU3F4, POU4F1, POU6F1, PPEF1, PPIB, PPIP5K2, PPM1M, PPP1R12A, PPP1R13B, PPP1R14A, PPP1R14C, PPP1R35, PPP1R3E, PPP2R1A, PPP2R3B, PPP2R5B, PRDM1, PRDM12, PRDM8, PREB, PRH1, PRIM1, PRKACB, PRKAR2A, PRKCB, PRKG1, PRKRIP1, PRLHR, PRMT8, PRPF19, PRPF8, PRR14L, PRR15L, PRR4, PRRC2B, PRRX1, PRSS23, PSG2, PSG6, PSMA1, PSMA2, PSMA7, PSMB8, PSMD1, PSMD13, PTAFR, PTBP2, PTGR1, PTHLH, PTMA, PTP4A2, PTPN11, PTPN12, PTPN3, PTPRB, PTPRC, PTRH2, PURB, PYCR1, PYGO2, QPRT, R3HCC1, RAB11FIP4, RAB1A, RAB22A, RAB24, RAB28, RAB3IL1, RAB43, RAB4A, RAB6C, RAB9A, RABIF, RAD21L1, RAD51AP1, RAD51C, RADX, RAE1, RAI2, RALGDS, RALGPS1, RALGPS2, RALY, RAMP3, RANBP6, RANBP9, RAP1GDS1, RAP2B, RAP2C, RAPGEF1, RARRES1, RASA4, RASSF3, RASSF8, RAVER2, RBBP8, RBM11, RBM15, RBM23, RBM34, RBM38, RBMX, RBMY1D, RBPJ, RCCD1, RCOR3, RCSD1, RELA, REM2, RENBP, REPS2, RET, RETNLB, RETSAT, REV3L, RFC1, RFLNB, RFPL1, RFPL4A, RFX4, RGS11, RGS17, RHCE, RHCG, RHEB, RHOC, RHOF, RIBC1, RIC1, RIMKLB, RIMS2, RIN3, RIOK2, RIOX2, RIPK3, RIT1, RIT2, RNASE2, RNASE9, RNASEH2A, RNF133, RNF150, RNF17, RNF187, RNF213, RNF41, RNPEP, ROBO1, ROPN1B, RORA, RP9, RPA1, RPL12, RPL18A, RPL19, RPL23, RPL23A, RPL26L1, RPL27, RPL36A, RPL37, RPL5, RPL6, RPL7, RPLP0, RPS12, RPS14, RPS20, RPS3A, RPS6KA2, RPUSD2, RSAD1, RTCA, RTEL1, RTN2, RTN3, RUNX1T1, RUNX2, RUSC1, RYBP, RYR1, RYR3, S100A4, S100G, S100PBP, S1PR3, SACK1A, SACK1C, SALL2, SAMD3, SARDH, SASH1, SCAF8, SCAND3, SCAPER, SCGB1D1, SCGB2A2, SCGB3A2, SCGN, SCN1A, SCN3A, SCN4A, SCN5A, SCRN2, SCUBE2, SDC4, SDE2, SDHA, SEC16A, SEC22C, SEC23B, SEC24A, SEC61A1, SEC61A2, SEC62, SELL, SEMA3D, SEMA3F, SEMA3G, SEMA5A, SEMA6D, SEMG2, SEPHS1, SERBP1, SERF1A, SERINC3, SERPINA1, SERPINA2, SERPINB3, SERPIND1, SETD1B, SETD9, SETDB2, SEZ6L, SF1, SFN, SFR1, SFRP1, SGIP1, SGK3, SGMS1, SGPP1, SH2D6, SH3GL2, SH3GL3, SH3PXD2B, SH3RF3, SHANK3, SHISA2, SHLD2, SHMT1, SHROOM1, SIGLEC8, SIRAL2, SIRPB2, SIRPG, SIX4, SKP1, SKP2, SLC10A1, SLC11A2, SLC12A6, SLC16A10, SLC16A11, SLC16A14, SLC17A6, SLC17A9, SLC18A1, SLC19A3, SLC1A1, SLC1A7, SLC22A13, SLC22A23, SLC24A5, SLC25A21, SLC25A36, SLC25A5, SLC27A1, SLC27A2, SLC28A1, SLC2A12, SLC2A7, SLC2A8, SLC2A9, SLC30A7, SLC35A1, SLC35A4, SLC35B4, SLC35G1, SLC39A13, SLC39A9, SLC44A2, SLC45A2, SLC46A2, SLC49A4, SLC4A8, SLC5A12, SLC5A2, SLC66A1, SLC6A6, SLC71A2, SLC7A10, SLC7A5, SLC8A3, SLC9C1, SLC9C2, SLCO1B1, SLCO4A1, SLFNL1, SLIT1, SLMAP, SLU7, SMAP1, SMARCC2, SMCP, SMIM11, SMIM7, SMPD3, SNAP25, SNAP91, SNAPC1, SNAPC3, SNRNP40, SNRNP48, SNRPG, SNTA1, SNX15, SOCS4, SOCS5, SORBS1, SOWAHD, SOX11, SOX8, SP110, SP140, SPACA7, SPAG16, SPAG17, SPANXN3, SPARC, SPART, SPAST, SPATA7, SPESP1, SPIN1, SPIN2A, SPRY2, SPRYD4, SPSB1, SPTBN1, SPTLC3, SRFBP1, SRP9, SRRM1, SS18, SSB, SSR1, SSR4, SST, ST3GAL3, ST6GAL2, ST8SIA3, STAMBPL1, STARD3NL, STEAP2, STEAP4, STK11, STK17A, STK3, STOML1, STRIP1, STRN, STX11, STX12, STXBP5L, SUB1, SULT1A1, SUMF1, SUN5, SUPT20H, SUPT4H1, SUPT7L, SUPV3L1, SURF4, SUSD3, SUSD4, SVIL, SVOP, SYCN, SYDE1, SYNCRIP, SYNGAP1, SYNM, SYNPO2, SYPL2, SYT10, SYT15, SZRD1, TAAR8, TAB2, TACC1, TADA1, TAF1C, TAF5, TAFA3, TAGLN3, TAMALIN, TANGO2, TANK, TAOK2, TAS2R10, TASL, TASOR2, TBC1D14, TBC1D2, TBC1D31, TBC1D8B, TBP, TBX10, TBX22, TBX6, TBXAS1, TCEA3, TCEAL2, TCEAL7, TCF3, TCL1B, TCP1, TCP11L1, TDRD1, TDRD9, TEKT3, TENM2, TENT5B, TEP1, TESMIN, TEX35, TEX9, TFAP2B, TFDP1, TFE3, TFEC, TFPI2, TFPT, TGM1, THADA, THAP7, THBS2, THNSL1, THOP1, THPO, THRAP3, THY1, THYN1, TICAM2, TIMM23, TIMM50, TJP1, TKFC, TKTL1, TLE2, TLE3, TLK1, TLK2, TLR7, TLX3, TMBIM6, TMCC3, TMED5, TMEFF1, TMEM132B, TMEM132C, TMEM132E, TMEM14B, TMEM160, TMEM165, TMEM176B, TMEM179, TMEM182, TMEM200A, TMEM237, TMEM244, TMEM40, TMEM50B, TMEM61, TMEM63A, TMEM86B, TMPRSS13, TNFAIP6, TNFAIP8, TNFRSF1A, TNFRSF4, TNFSF12, TNFSF13B, TNK2, TNNC1, TNNI1, TNNT3, TNPO3, TOMM40, TOR1AIP1, TOR1AIP2, TOR2A, TP53INP2, TP63, TPD52L1, TPH2, TPM1, TPM3, TPRG1, TPT1, TPTE, TRAF6, TRAP1, TRAPPC1, TRAPPC14, TRDN, TREML2, TRIM41, TRIM48, TRIM6, TRIM60, TRIM65, TRIM66, TRIM9, TRIOBP, TRIP10, TRIT1, TRMO, TRMT10C, TROAP, TRPC6, TRPM1, TRPM2, TRPV1, TRPV4, TRRAP, TRUB2, TSHZ2, TSLIG1, TSPAN3, TSSK2, TSSK6, TTC1, TTC16, TTC22, TTC31, TTC33, TTC9C, TTI2, TTLL7, TTLL9, TTN, TUBGCP5, TULP3, TWF2, TXLNG, TXNDC17, TXNDC2, TYK2, TYW3, UAP1, UBA1, UBAC2, UBAP2, UBE2D1, UBE2N, UBE2Q1, UBE2Z, UBE3A, UBE3B, UBIAD1, UBL3, UBL5, UBOX5, UBR7, UBTD2, UCHL1, UCK2, UEVLD, UGCG, UGGT2, UGP2, UGT2A1, UGT2B15, UGT2B28, UHRF2, UNC13C, UNC50, UPF1, UPK2, USF2, USH1C, USP10, USP15, USP22, USP30, USP33, USP35, USP44, USP7, UTF1, UTP15, UTP18, UTS2R, UTY, VANGL2, VAV3, VCL, VEGFB, VEGFD, VIRMA, VKORC1, VPS13C, VPS41, VPS54, VRK2, VWA7, WASF3, WASHC4, WDR12, WDR24, WDR25, WDR31, WDR48, WDR5, WDR53, WDR59, WDR62, WDR72, WDR88, WDR89, WEE1, WFDC6, WNK3, WNT10B, WNT5B, WNT6, WNT8A, WTAP, WWOX, XKR6, XPO4, XRCC5, YIF1B, YIPF2, YIPF6, YOD1, YPEL5, YTHDC2, YTHDF2, YTHDF3, YWHAE, YWHAZ, ZBED3, ZBTB2, ZBTB25, ZBTB32, ZBTB34, ZBTB47, ZCCHC12, ZCCHC4, ZDHHC12, ZDHHC15, ZDHHC17, ZDHHC7, ZFAND5, ZFAND6, ZFHX3, ZFHX4, ZFP36, ZFP37, ZFP64, ZFX, ZFY, ZGRF1, ZHX2, ZIC1, ZMIZ1, ZMYM2, ZMYM4, ZMYM6, ZMYND11, ZMYND12, ZNF100, ZNF117, ZNF12, ZNF141, ZNF143, ZNF174, ZNF189, ZNF215, ZNF222, ZNF235, ZNF276, ZNF287, ZNF296, ZNF3, ZNF33A, ZNF354C, ZNF383, ZNF43, ZNF431, ZNF433, ZNF436, ZNF440, ZNF45, ZNF451, ZNF468, ZNF471, ZNF480, ZNF485, ZNF492, ZNF493, ZNF500, ZNF503, ZNF506, ZNF511, ZNF532, ZNF534, ZNF547, ZNF555, ZNF563, ZNF569, ZNF572, ZNF574, ZNF578, ZNF596, ZNF599, ZNF600, ZNF622, ZNF626, ZNF627, ZNF639, ZNF668, ZNF670, ZNF671, ZNF677, ZNF69, ZNF701, ZNF704, ZNF74, ZNF763, ZNF77, ZNF774, ZNF780A, ZNF783, ZNF784, ZNF793, ZNF91, ZNRF1, ZSCAN12, ZSCAN5A, ZXDA, ZXDB
